Paper: PMC9741512
Gene lists read by software from the paper's tables and supplementary files (Rummagene). Names were converted to human gene symbols, whatever the organism studied; row order is not kept.

Column: ACEL-21-e13729-s005.xlsx-noIR-vs-IR-3d_geneDiff_fpkm-GeneName
Caption: were analyzed by RNA‐seq. Differential expressed genes and related analysis were provided in Table **S5**  Table S5  Click here for additional data file
Genes (304): ABCD1 ACAT2 ACTR1B ADGRV1 ADTRP AFM AGER AGXT AKR1B10 AKR1C1 AKR1C2 ALB AMACR AMH ANKRD33B ANXA3 AOC1 APOA4 APOD AQP1 ARHGAP32 ARPIN ASNS ATF3 ATG16L2 ATP10D ATP2C2 ATP6V1B1 ATPAF1 BGN BIRC3 BNIP5 BTN1A1 C1S C2 C3 C4BPA C5 CCDC141 CCDC183 CCL20 CCR6 CD44 CD7 CDH16 CDK10 CENATAC CHRDL2 CITED2 CLDN19 CLIC3 CLSTN2 CLU COLGALT2 COTL1 CP CPM CPS1 CREB3L3 CRYM CRYZL2P-SEC16B CSF1R CTAGE4 CTSS CXCL1 CXCL10 CXCL11 CXCL9 CYP1A1 CYP2C19 CYP3A5 CYP51A1 DEGS2 DHRS2 DKK1 DKK3 DLL1 DMXL2 DNAH12 DNMT3B DOCK9 DPEP1 DRD2 DTD1 DUSP19 DYNC2I2 DYSF DZANK1 EEF1A2 EFNB2 EHD2 EHF EMX1 EPHA4 EXPH5 FAM151A FAM171B FAM222A FBLN2 FGFR1 FH FHDC1 FHOD1 FLRT3 FMO3 FN1 FOLR1 FREM2 FRY FSCN1 GASK1B GIPC2 GJA1 GLCCI1 GPR176 GTF3C6 GUCA2A GUCA2B H2AC6 H3C8 H4C14 HCN2 HIP1 HK1 HMGB3 HNRNPA1L3 HSD17B8 HTR1D ICAM1 IER3 IER5L IFT57 IFT88 IL1R1 INHBB IQGAP3 ITGA9 ITIH3 KAT8 KCNC3 KCNH2 KCNN4 KCTD12 KIF3C KITLG KLK6 LAMA1 LAPTM5 LCN12 LGALS3BP LGALS9 LGR5 LRG1 LRRC15 LRRN4 LSM6 LTBP1 LUM LYPD2 LYZ MAMDC4 MAN2C1 MAP1A MBL2 MBNL3 MED12L MICU2 MIF4GD MMP1 MOGAT2 MORN3 MRPL48 MTFP1 MTSS2 MUC17 MYL5 NABP1 NAV2 NCOA3 NEB NFAT5 NGLY1 NKD1 NOTCH1 NOXA1 NPC1L1 NPIPA3 NRCAM NRIP3 NRP1 NT5C OR2I1 ORM1 ORM2 OSGIN1 PADI2 PANX2 PAQR4 PAQR6 PCDH7 PDGFRA PEG10 PKD1L1 PLA2G2A PLCG2 PLEKHS1 PLPPR2 PLTP PLXNA2 PLXNC1 PMF1 PPA2 PRSS23 PRXL2B PTGS2 PTK6 PTPRH PWP2 QSOX1 RAB6B RASD1 RASSF5 RSAD1 RTN4IP1 RYR2 S100G SALL4 SAMD5 SCARA3 SCEL SCN8A SDCBP2 SEMA7A SERPINA4 SERPINA5 SERPINC1 SERPINE2 SERPING1 SERPINH1 SERPINI1 SFRP5 SH3BP1 SIAH1 SLC16A3 SLC16A4 SLC1A3 SLC2A6 SLC38A4 SLC39A4 SLC3A1 SLC5A1 SLC6A12 SLC7A8 SNAI1 SOX2 SPARC SSH2 STAT4 SYNE1 SYNPO SYTL2 TAGLN TCIRG1 TCN2 TDP2 TENT5C TFPI TGFB3 THBS1 TM4SF20 TMCC3 TMEM141 TMPRSS13 TMTC4 TNFAIP3 TNNT2 TP53I11 TP53INP2 TRAPPC9 TRIB1 TRIM38 TRIT1 TSPYL2 TST TSTD1 TTN TTYH2 TUBA4A TUBB2A UBR4 UGT2B17 URAD VAMP1 VASN VCAN VPS28 WNK1 WNT10A WNT6 ZBTB20 ZC3H12A ZFAND2B ZNF467 ZNF91

Column: ACEL-21-e13729-s005.xlsx-noIR-vs-IR-7d_geneDiff_fpkm-GeneName
Caption: were analyzed by RNA‐seq. Differential expressed genes and related analysis were provided in Table **S5**  Table S5  Click here for additional data file
Genes (1266): A2M AAMDC ABCA1 ABCA12 ABCA4 ABCB10 ABCC5 ABCC6 ABCD1 ABHD15 ACAT1 ACAT2 ACBD6 ACE2 ACKR3 ACOT1 ACOT2 ACP3 ACSBG1 ACSL6 ACTB ACTG1 ACTL8 ACTR3C ACTR6 ACVRL1 ADAM28 ADAM8 ADGRA3 ADGRB2 ADGRE2 ADGRG7 ADH1C ADH5 ADK ADTRP AFAP1L1 AFG3L2 AGMAT AGXT AHNAK2 AIG1 AKR1B10 AKR1C1 AKR1C2 AKR7A2 ALB ALDH1L2 ALDH3A1 ALDH5A1 ALDH7A1 ALDOB ALKBH4 ALKBH7 ALPG ALPK3 ALYREF AMER3 AMOTL2 ANKRD1 ANKRD33B ANO1 ANP32B ANTXR2 ANXA1 ANXA2 ANXA3 ANXA9 AOX1 APOA1 APOA2 APOA4 APOBEC1 APOD APOL1 AQP1 AQP11 AQP3 ARC AREG ARF5 ARHGAP28 ARHGAP31 ARHGAP32 ARHGAP33 ARHGDIB ARHGEF17 ARHGEF37 ARID3A ARL14 ARL17A ARL6IP4 ARLN ARPIN ARRDC4 ASB13 ASB9 ASNS ATAD3C ATF3 ATF4 ATG9B ATOH1 ATOSB ATP2C2 ATP5F1A ATP5MC3 ATP5ME ATP5MG ATP6V1B1 AUTS2 AVPR2 AXIN1 B3GALT5 B3GNT3 B4GALNT2 B4GALT6 BAAT BAG4 BAIAP3 BAMBI BARX2 BCDIN3D BGN BIRC3 BLACAT1 BMAL2 BMP4 BNIP5 BORCS5 BORCS7 BSPRY BTBD3 BTBD6 BTN3A3 BTNL3 C17orf58 C1S C1orf115 C2 C2CD2L C2orf72 C3 C4BPA C5 C8orf82 C9orf152 CA12 CABLES1 CABP1 CACNB4 CACNG4 CALCOCO1 CALHM1 CAPG CAPN8 CASP1 CASR CAVIN1 CCDC198 CCDC51 CCDC88A CCDC9B CCL20 CCN1 CCN2 CCN3 CCND2 CCNG1 CCPG1 CCR3 CCT2 CD109 CD44 CD7 CD82 CD99 CDCA4 CDH16 CDHR2 CDK2 CDK4 CEACAM5 CEACAM6 CEACAM7 CEBPA CEMIP CENPI CENPV CEP126 CEP170 CEP295NL CETN3 CFAP44 CFAP65 CFAP69 CFB CFI CFL2 CFTR CHAF1B CHI3L1 CHLSN CHMP3 CHMP4C CHMP6 CHRNA1 CHST13 CHST14 CHST15 CHST9 CIDEB CITED4 CLK1 CLMN CLNS1A CLSTN2 CLTRN CLU CNTFR CNTN4 COL16A1 COL17A1 COL27A1 COL5A3 COL9A2 COL9A3 COLGALT2 COMMD4 COMMD7 COMMD8 COMT COPG2 COPRS COQ2 COQ7 CORO7 CP CPA2 CPED1 CPM CPN2 CRABP2 CRAT CREB3L3 CREBRF CRIP2 CRPPA CRYAB CRYBA2 CRYL1 CRYM CSF1 CSF1R CSRNP1 CSTF2T CTAGE4 CTNNBIP1 CTSS CX3CL1 CXCL1 CXCL11 CXCL3 CXCL5 CXCR4 CXCR6 CXXC4 CYB5R2 CYC1 CYP17A1 CYP26B1 CYP2B6 CYP2C19 CYP2C9 CYP2E1 CYP3A5 CYP4F12 CYP51A1 CYRIB DAPK1 DAPP1 DARS2 DCBLD2 DCHS2 DCPS DCXR DDHD2 DDIT4L DDX28 DDX60 DENND11 DENND6A DEPDC1B DEPP1 DERA DES DGKH DHRS11 DHRS2 DHRS9 DIS3L DIXDC1 DKK3 DLG2 DLL1 DMBT1 DNAH1 DNAH12 DNAH17 DNAJB11 DNAJC12 DNAJC22 DNAJC9 DNHD1 DNM1 DNPH1 DOCK11 DOCK4 DOK3 DOLK DPEP1 DSN1 DST DTD1 DTYMK DUOX2 DUOXA2 DUSP1 DUSP19 DUSP2 DUSP23 DUT DYNC2I2 DYNLT2 DYSF E2F7 EBP ECHDC3 ECI1 ECSIT EEF1A1 EEF1A2 EGF EGLN3 EGR1 EHD2 EHF EHHADH EIF1 EIF4B ELFN2 ELMOD3 ELP6 EMX1 ENPP3 ENY2 EPC1 EPHA4 EPHX2 ERN1 ERV3-1 ESAM ESRP2 ETS2 EVL EWSR1 EXOSC2 EXOSC6 EXOSC8 EXPH5 FADS1 FAHD1 FAM114A1 FAM131C FAM162A FAM171B FAM20C FAM43A FANCC FANCL FBLN2 FBXO6 FBXW4 FCAMR FCGBP FCMR FDPS FDX1 FEN1 FER1L6 FEV FGA FGB FGD6 FGF18 FGFR1 FGFR2 FGFR4 FGG FH FHDC1 FITM2 FLRT3 FMNL1 FMO3 FMOD FNDC10 FOLR1 FOS FOSB FOXL2NB FOXQ1 FRY FRZB FSCN1 FXYD2 FXYD6 FZD1 GABRE GALK1 GALNT11 GALNT5 GAMT GAS6 GASK1B GATA4 GBP2 GC GCA GCHFR GCKR GCNT3 GCSH GDA GFOD2 GFPT2 GINS1 GINS2 GIPC2 GJA1 GJB4 GLIPR1 GLUD1 GLYCTK GMNN GMPR GNG10 GNRH2 GPA33 GPC1 GPC5 GPER1 GPNMB GPR143 GPR20 GPR37L1 GPR83 GPRC5A GPX2 GREM1 GRIN2D GSDMB GSN GSTA1 GSTO1 GSTZ1 GTF2H3 GTF3C6 GTPBP6 GUCY1A2 GXYLT2 GYG2 H1-2 H2AC6 H2BC18 H2BC26 H2BC9 H3-3B H3C8 H4C14 H4C8 HACD1 HAP1 HAUS4 HCLS1 HDHD5 HEG1 HENMT1 HEPACAM HEXIM1 HHIPL2 HHLA1 HIP1 HIVEP2 HK1 HKDC1 HLA-DMA HMGB2 HMGB3 HMGCL HMGCS1 HMGN2 HMGN3 HNRNPA1 HNRNPA1L3 HNRNPA3 HNRNPAB HNRNPD HNRNPH2 HNRNPM HOGA1 HOMER2 HOXB8 HOXB9 HOXC6 HOXD1 HPDL HS6ST3 HSD17B10 HSD17B14 HSD17B8 HSFX1 HSPB1 HSPB8 HTR1D HYAL1 IAH1 IARS2 ICAM1 ID1 IDI1 IER2 IER3 IER5L IFI27 IFITM10 IFNGR1 IFRD1 IFT88 IGF2 IGFBP2 IGIP IGSF9 IKBKE IL13RA1 IL2RG IMP3 IMPA2 INHBB INPP4A INPP5A INSIG1 IQSEC3 IRF1 IRF2BP1 IRX5 ISOC1 ISOC2 ITGA2 ITGA5 ITGAL ITGB5 ITGB7 ITGB8 ITIH3 ITPR1 ITPR2 JPH2 KAT14 KATNBL1 KCNB1 KCNC1 KCNC3 KCND1 KCNH2 KCNH3 KCNN4 KCP KCTD12 KHDC4 KHDRBS1 KIF1A KIF21B KIF26B KIF3C KIF5C KIFC1 KISS1R KLB KLF2 KLF6 KLHDC7A KLHL13 KLHL3 KLRG2 KREMEN1 KREMEN2 KRT20 KRT23 L1CAM L3MBTL1 LANCL2 LAPTM5 LBP LCK LCN2 LEFTY1 LEMD3 LEO1 LFNG LGALS3BP LGALS4 LGALS9 LGI3 LGI4 LGR5 LIG1 LINGO1 LIPG LIPH LIPT2 LMNB1 LMO4 LOC102724023 LOC102724594 LOX LPCAT4 LRATD1 LRATD2 LRG1 LRIG1 LRRC15 LRRC36 LRRC40 LRRC57 LRRC75B LSM6 LSMEM1 LSS LTK LUM LY6E LYPD2 LYZ MAB21L4 MACC1 MANF MAP1A MAP3K12 MAP3K4 MAPK15 MAPKAPK3 MARCKS MARVELD3 MASP1 MAT1A MATN3 MBNL3 MBOAT2 MCM6 MDGA1 MED12L METAP2 MEX3B MFAP3L MGMT MGST3 MIF4GD MISO1 MKS1 MLH1 MLLT11 MMAB MMP11 MMRN2 MOGAT2 MPC2 MPHOSPH6 MPND MRNIP MRPL1 MRPL15 MRPL16 MRPL20 MRPL40 MRPL44 MRPL48 MRPS17 MRPS28 MRPS7 MRTO4 MSH6 MSRA MTCH2 MTERF3 MTFP1 MTHFD1L MTMR11 MUC1 MUC12 MUC13 MUC17 MUC2 MUC20 MUC3A MUC4 MVB12B MVD MVK MXD1 MYB MYBPC1 MYBPC2 MYEOV MYL5 MYL6 MYO1B MYO7B MYOM1 NAALADL1 NABP1 NADK2 NAGLU NANP NASP NCK2 NDRG4 NDUFAF1 NDUFB1 NDUFB2 NDUFB3 NDUFC2 NDUFS3 NDUFS5 NDUFS6 NEB NEBL NEURL1 NFAT5 NFIX NHERF1 NIPSNAP3A NKAIN4 NNAT NOP53 NOS2 NOS3 NOTCH1 NOX1 NPAS2 NPIPB11 NPM1 NPTX1 NR2F1 NR2F2 NR4A2 NRCAM NRXN2 NT5E NTN4 NTS NUDT16 NXF3 NXN OAS1 OAS2 OAT OGDHL OGFOD3 OLFM4 OPTN OR2I1 OSBPL1A OSGIN1 OXER1 PADI2 PAGR1 PALD1 PAN2 PANK1 PANX1 PANX2 PARD3B PATZ1 PCDH1 PCLAF PCNA PCOLCE PCSK5 PCSK6 PCSK9 PCYT2 PDCL3 PDE2A PDE5A PDLIM3 PDLIM7 PDSS2 PECR PEDS1-UBE2V1 PEPD PERP PET100 PGAP3 PGBD5 PGC PHETA2 PHGDH PHLDA1 PI3 PI4K2B PIGR PIGW PIGX PIK3AP1 PIM1 PIWIL4 PKD1L1 PKP2 PLA1A PLA2G2A PLA2G6 PLA2R1 PLAU PLCB4 PLCH2 PLD1 PLD4 PLD6 PLEKHA2 PLEKHG6 PLEKHH2 PLEKHS1 PLPPR2 PLXNA2 PMF1 PMS2 PNLIPRP2 PNMA2 PNPLA1 POGLUT3 POLH POLR2J3 POLR2L POMC POTEE POTEI PPA2 PPFIA4 PPP1CA PPP1R14D PPP1R15A PPP3CB PRAP1 PRDM5 PREX1 PRKAR2B PRKX PROX1 PRPSAP1 PRSS12 PRSS23 PRXL2A PRXL2B PSAT1 PSCA PSMG4 PSTK PTGES PTGS1 PTH2R PTK6 PTMA PTMS PTPRH PTPRN2 PUDP PXMP2 PYGL QNG1 QPCT QRFP QRICH2 QSOX1 R3HDML RAB30 RAB32 RAB3B RAB6B RAB9B RABL6 RAET1G RAN RANBP1 RASA3 RASD1 RASGEF1B RASSF5 RASSF8 RBM3 RBPMS2 RCN1 RDH10 RDH5 REG3A REG4 RFLNB RFTN2 RGMA RGN RGS12 RGS16 RHOV RIMKLB RMDN1 RMI2 RNF145 RNF168 RNF220 RNF24 ROBO3 ROR1 ROS1 RPA3 RPL21 RPL41 RPL7A RPS14 RPS23 RPS3A RPS6 RPS6KA4 RPS9 RRAD RRAGB RRAGD RRM1 RSAD1 RSL24D1 RSRP1 RTL9 RXRA RYR2 S100A4 S100A6 S100A9 S100P SAA1 SAA2 SAAL1 SALL4 SAMD5 SAMD9 SAMD9L SARDH SAYSD1 SCD SCN3B SCRN2 SDC2 SDCBP2 SDHB SEL1L3 SEMA3G SEMA7A SENP5 SERGEF SERPINA5 SERPINE1 SERPINE2 SERPINF2 SERPING1 SERPINI1 SFRP5 SFXN2 SH3GL1 SH3TC2 SHPK SIPA1L2 SIVA1 SIX4 SLC10A2 SLC16A3 SLC17A4 SLC1A1 SLC1A2 SLC1A7 SLC22A31 SLC25A1 SLC25A15 SLC25A20 SLC25A3 SLC25A33 SLC25A6 SLC26A1 SLC2A10 SLC30A3 SLC35D1 SLC35E4 SLC35G2 SLC36A2 SLC37A2 SLC39A4 SLC39A8 SLC3A1 SLC41A1 SLC45A2 SLC46A2 SLC4A11 SLC4A7 SLC52A3 SLC5A1 SLC5A10 SLC6A12 SLC6A20 SLC6A8 SLC7A5 SLC7A8 SLCO2A1 SLCO3A1 SLCO4A1 SLN SMDT1 SMIM38 SMO SNCAIP SNPH SNRNP35 SNRPF SNTA1 SNX7 SOAT2 SOX18 SOX2 SOX30 SPAG16 SPARC SPDEF SPHK2 SPN SPOCK2 SPON2 SPTLC3 SPX SQLE SREBF1 SREBF2 SRPX2 SRRD SRSF2 SRSF3 SRSF6 SRSF7 SSNA1 ST3GAL6 ST6GALNAC1 ST6GALNAC3 ST6GALNAC4 ST8SIA6 STAP2 STARD4 STARD8 STAT4 STEAP2 STMN1 STON1 STUM STYK1 SUB1 SUCNR1 SUGCT SULT1C2 SULT2A1 SUSD2 SUV39H1 SYNPO TAC3 TADA2A TAF6L TAGLN TAP1 TBC1D12 TBC1D3K TBCA TCF19 TCN2 TDO2 TEAD2 TEDC2 TEF TENM3 TENT5C TES TEX19 TFCP2L1 TFEC TFF1 TFPI TFR2 TGFB2 TGFB3 TGFBR1 THBS1 THOC6 TIGD1 TIGD3 TIGD6 TIMM8A TIPE1 TLDC2 TLR7 TM4SF20 TM7SF2 TMA7 TMBIM4 TMCC3 TMED7-TICAM2 TMEM14A TMEM151A TMEM154 TMEM18 TMEM213 TMEM256 TMEM38A TMEM82 TMEM86B TMEM98 TMPO TMTC4 TNFAIP3 TNFRSF11A TNFRSF6B TNFSF14 TNFSF15 TNNT2 TNS4 TOMM20 TOP1MT TOR3A TOX3 TP53I11 TP53I3 TP73 TPI1 TPPP TPST1 TRAF5 TRERF1 TRIB2 TRIM29 TRIM31 TRIM36 TRIM50 TRIM52 TRIM7 TRIM73 TRIP6 TRMO TRPC6 TRPM6 TRPV6 TSHZ1 TSPAN1 TSPOAP1 TSPYL2 TST TSTD1 TTC27 TTLL3 TTLL6 TTR TTYH2 TTYH3 TUBA4A TUBAL3 TUBB2A TUBB2B TUBB3 TUBB4A TXN2 TXNDC15 TXNIP TXNRD3 TYMS UBR4 UCHL1 UGT1A1 UGT1A9 UGT2B10 UGT2B11 UGT2B17 UGT2B4 UGT2B7 UHRF1 ULBP2 UMODL1 UPK2 UPK3B UQCRB UQCRFS1 USH1C VAMP1 VASN VAV2 VCAN VDAC3 VEGFB VGF VNN1 VNN2 VPS51 VWCE WDR12 WDR17 WDR5 WDR6 WEE2 WFDC2 WNK4 WNT10A WNT10B WNT6 WNT8B WWC2 WWTR1 XK XPA XXYLT1 YEATS4 ZBED1 ZBED8 ZBTB20 ZBTB21 ZC3H12A ZC3H12C ZCCHC12 ZCCHC3 ZDHHC11 ZDHHC12 ZFC3H1 ZG16 ZIC2 ZNF10 ZNF117 ZNF141 ZNF177 ZNF26 ZNF292 ZNF385A ZNF395 ZNF467 ZNF503 ZNF506 ZNF528 ZNF577 ZNF581 ZNF628 ZNF747 ZNF782 ZNF814 ZNF841 ZNF850 ZNF875 ZNF891 ZNF91 ZNFX1

Column: ACEL-21-e13729-s001.xlsx-DEGs_in_ACE2_vs_ACE2--Supplementary_Table_6
Caption: the AP‐1 and ATF2 signaling pathways were the most significantly enriched (Figure 5g, Table **S6**)  Table S6  Click here for additional data file
Genes (96): ABHD3 ACE2 ALPL AMMECR1L ANKRD13D ANKRD54 ARID2 ATP13A3 BDH2 BSPRY BTBD6 BTN3A1 C12orf76 C6orf47 CAMK1D CCDC14 CCDC180 CCN1 CD4 CDHR4 CFAP47 CLEC2B CLK3 CMPK2 COX15 CREBRF DCAF12 DDIT3 DGKZ DUOXA2 DUSP5 FAM168B FCGBP FOS FOSB GDA GDF15 GLRX2 GYG1 HDAC3 HEXIM1 HNRNPAB ICAM1 IDO1 IER2 IKBKE IPO7 JUN JUNB KCNS3 KIAA0040 MAFF MED1 MIX23 MRPL58 MTIF2 MUC13 NFE2L3 NGRN NLRC5 NMRK1 NRG4 OAS3 PAX9 PEX19 PITPNC1 PMAIP1 PPP1R3E PRKAA2 PRPSAP2 PTGR2 PTN PTP4A1 RAF1 RALGPS1 RNF169 RPP25L SAA4 SAMD9L SENP2 SERINC2 SLC22A5 SLC26A2 SLC38A6 SLC7A11 SP1 STK24 TGM2 TNFRSF12A TRAK2 TRAPPC9 UBQLN1 UCN3 UNC119B ZDHHC1 ZNF3
